Paper: PMC3262199
Gene lists read by software from the paper's tables and supplementary files (Rummagene). Names were converted to human gene symbols, whatever the organism studied; row order is not kept.

Column: bcr2944.nxml--Target
Caption: Immunostainings for ER, PgR, HER2, EGFR, CK5, CK**1**  Antibodies and their dilutions used in immunohistochemistryCK5CK18COX2E-cadherinEGFRERGATA3HER2Ki-67KITNestinp53PgRPromininSMASNAI1SNAI2
Genes (9): KRT5, KIT, SMN1, EGFR, SNAI2, MT-CO2, GATA3, ERBB2, SNAI1
